Paper: PMC7131892 (part 76 of 222)
Gene lists read by software from the paper's tables and supplementary files (Rummagene). Names were converted to human gene symbols, whatever the organism studied; row order is not kept.

Column: NIHMS1554664-supplement-Sup_DataSet_4.xlsx-GO_ADHD_AB-Unnamed_33
Genes (151): ABL1, ACACB, ACTB, ACTL6A, ACVR1, AKR1C2, ARHGEF16, ARIH1, ATG14, ATP1B2, AXIN1, BDNF, BECN1, BMP5, BMPR1B, BSN, C12orf76, CABP7, CADPS2, CALR, CASC3, CDC5L, CDHR2, CDK13, CFL1, CHD5, CHMP4B, COL10A1, CORIN, CSNK2A2, CYP27B1, CYP7B1, DDX20, DFFB, DLG1, DPH6, DRD2, DUSP2, DUSP6, DYNC1I2, EAF2, EEA1, EIF3G, EIF4ENIF1, ELAVL1, EPB41L5, EPHA4, ERCC2, ETS1, FAM161A, FBH1, FKBP8, FOXH1, FOXN4, FOXO6, FUT2, GALNT3, GDF5, GLI2, GLTP, GRIK2, H4C16, HAND2, HAUS4, HNF1A, HOMER1, HSP90AA1, IFT70B, IGF1R, IRX1, ITCH, ITGB1BP1, KCNC2, KCNQ1, KIF16B, KIF22, LUC7L3, LZTFL1, MAPK1, MAPK3, MBD3, MBIP, MYBPC2, NDE1, NECTIN2, NFATC1, NFE2L2, NPR1, NTM, NTN1, OAS1, OPRK1, P3H1, PAK1, PEX16, PFKM, PGR, PHB1, PHOX2B, PICALM, PIH1D1, POFUT2, POLB, POLR1B, POLR2E, POSTN, PPP2CB, PROX1, PRRX1, PRX, PSME1, PTK2B, PTPN3, PXN, RAB7A, RABGGTA, RAP1A, RASA1, REXO2, RIF1, RNF152, RNLS, RPS29, RTN4, SAG, SALL1, SFRP4, SGSM3, SH3GL2, SHISA5, SIN3A, SLC26A3, SLC4A10, SLC4A8, SMARCD1, SNCA, SNW1, STAC2, STAT6, STAU1, STEAP2, SUN1, SYDE1, TGFB2, TRIM72, TWF2, UCMA, UNC13C, UTRN, WDR91, WNT8B

Column: NIHMS1554664-supplement-Sup_DataSet_4.xlsx-GO_ADHD_AB-Unnamed_34
Genes (149): ACHE, ACVR2A, ACVRL1, ADIPOQ, ANXA1, AP4S1, APOB, AREG, ARHGAP21, ARIH1, ARL2BP, ASPM, ASTN1, ATP1B1, BMP10, BMPR2, BRK1, CBX1, CDC25C, CDHR5, CDK5, CHRNA7, CLASP1, CLSPN, CNOT2, CNST, COL21A1, CORO1A, CPEB2, CSNK1A1L, CYP7B1, DAB2, DDX1, DGKZ, DLG1, DLX1, DNAH11, DNAL4, DRD1, DRD2, EED, EIF4G3, EZR, FASN, FCGR1A, FGFR2, FOS, GADD45A, GRHL2, GRIK4, GSK3A, GUCY2D, HDAC1, HERPUD1, HMGCS1, HMGN3, HNRNPH3, HRC, HSF4, HSP90AB1, IFT122, IFT56, IFT70A, IGF1R, INSIG1, IRX2, ISG20, ITGB6, KCNH2, KCNMB3, KMT2B, LAMC1, LARP1, LRRFIP1, LTBP4, MACROH2A1, MAG, MAP1LC3B, MAP2, MAPK1, MCAM, MCCC1, MMS22L, MOV10L1, MUL1, MYO3B, NDRG1, NFYC, NMUR2, NOG, NOX4, NR2F1, NRDC, NRP1, NTRK3, ONECUT2, OPCML, P2RX5, PABPC1, PCNA, PDGFC, PDX1, PIK3C3, PIN1, POLN, POU1F1, PRKCA, PRKCE, PRKD1, PRKDC, RAB11A, RANBP3L, RAP1A, RARB, RASIP1, RPS28, SKIL, SLC12A1, SLC25A12, SLC27A1, SMAD2, SMARCA2, SMARCC2, SOCS3, SPACA9, SPP2, SPTBN1, STK11, STXBP1, SUFU, SUMO3, SUPT6H, TAB1, TBC1D20, TCF21, TELO2, TGFBI, TMEM106B, TNKS, TNNI1, TRAF5, TRIM21, TRIM6, TWSG1, VDR, VIPAS39, VRK3, YBX1, ZNHIT1

Column: NIHMS1554664-supplement-Sup_DataSet_4.xlsx-GO_ADHD_AB-Unnamed_35
Genes (144): ADAP1, AGO3, ANKMY2, AP2A2, APBB1IP, ARFRP1, ARHGEF10, ARMC7, ASPM, ATP5IF1, AUTS2, AXIN1, BMPR2, CARD10, CASQ1, CAV2, CBLN1, CCL11, CDHR5, CDK13, CDK6, CEMIP, CHRNB4, CKAP5, CNR1, CNTN2, CNTNAP1, COL5A1, CPSF6, CSNK2A2, CTSL, CYP2E1, DENR, DERL2, DNAJA1, DNM1L, DNM2, DRD3, E2F8, EED, ELOC, EP300, EPB41, EPS15, ERBB2, ESRRG, ETV3, FES, FGFR1, FNTA, G6PC3, GAB1, GALNTL5, GATA3, GATA6, GATAD2B, GPHRA, GRIK1, GRM1, GTSE1, HEY1, HINFP, HMGCR, HNRNPM, HOXC9, HSP90AA1, HTR3E, IFNG, IFT54, INPP5K, IQCF1, IRX3, KCNG3, KIF3B, KMT5B, LACRT, LRP4, LRP8, MAP1A, MARVELD3, MYC, NCK1, NDE1, NHLH2, NOS1, NR5A1, NTRK3, PCM1, PDE6A, PDE9A, PDGFRB, PDPK1, PIK3CB, PKDCC, PKN1, PKP2, PLD1, POLR2F, PPL, PPM1L, PRKCZ, PRKD1, PRKN, PSEN1, PSMD5, PTPN1, PTPRJ, RAC1, RARB, REV1, RHOT1, RUNDC3A, SATB2, SDC1, SDK2, SEMA3A, SH3GLB1, SLAMF1, SLIT2, SLPI, SOCS1, SP100, SPART, STX4, SZT2, TCF12, TCF7, TEK, TESC, TFAP4, TGFB2, TGFBR1, TIGAR, TMEM33, TRIM37, TRIM63, TTC21A, TULP2, UCMA, USP7, UTS2R, WNT11, YY1, ZNF366

Column: NIHMS1554664-supplement-Sup_DataSet_4.xlsx-GO_ADHD_AB-Unnamed_36
Genes (141): ABCG2, ACTN2, AKT1, AMN, ARID5B, ARRB1, ATP6V1E1, B4GALT1, BAZ2A, BBS1, BMP5, C1QL1, CACYBP, CALM2, CAMK2B, CAV2, CBFB, CDC25A, CDK5RAP3, CLASP1, CNTNAP4, COG4, CRTC2, CTDSPL, CTSZ, CYBA, DDRGK1, DERL2, DGCR8, DLG1, DOP1A, DRD2, ENG, EPHA2, EPS15L1, ERCC2, FBXW7, FGF1, FGFR1, FGFR2, GAP43, GAS6, GATA4, GLI3, GLIPR1L1, GNG2, GOSR2, GPR21, GPR68, GREM1, GRK3, GUK1, HOXC10, HSP90AB1, HSPB7, HYAL1, HYAL2, ITGA8, JMJD6, JSRP1, JUN, KANK2, KCNG2, KHSRP, KIF3C, LACRT, LIPE, MAG, MAP3K7, MDFIC, MEF2C, MEFV, MTA2, MTMR2, MTOR, MYH7B, MYO5A, NFYC, NLE1, NLGN1, NLK, NOP2, NPRL3, NR1H2, NUP98, OLFM2, P2RX7, PALM, PARP14, PARP9, PDE6B, PER1, PEX11B, PIK3R3, PLCE1, PLS1, PMP22, PNPT1, POU3F2, PPP2R3C, PRKAG2, PSMA6, PSMD8, PTK2B, RAB11FIP4, RAB1A, RBFOX2, RBPJ, RCOR3, RMDN1, RND2, ROBO2, SAMSN1, SEMA3C, SERPINI1, SF3A1, SGTA, SH3BP1, SLC9A1, SMAD4, SMARCD2, SMARCD3, SNF8, SPIDR, STAU1, STK33, SYT17, TBK1, TGFB1I1, TGFB3, TICRR, TMPRSS3, TNNI1, TNRC6C, TONSL, TOPORS, TRIM59, TSLP, WASF2, ZACN, ZPR1

Column: NIHMS1554664-supplement-Sup_DataSet_4.xlsx-GO_ADHD_AB-Unnamed_37
Genes (138): ABCA1, ACACB, AKT2, AMIGO1, ANGEL2, ARID1A, ARPC2, ATP1A1, ATP2B1, ATP2B4, BCKDHB, CADM4, CALM1, CALR, CBL, CBX8, CCL24, CDH2, CDK5, CELSR1, CHMP2B, CPLX2, CRX, CUL1, DAG1, DDRGK1, DEK, DMRTA2, DNAJA3, DNM1L, ECT2, EEF2, EFNA3, EMILIN2, EMP2, ENY2, EVI5, FAM110C, FER, FGF9, FKBP6, FLOT2, FLT3LG, FMNL1, G6PC1, GABRD, GATA3, GGA2, GNAQ, GNAT2, HDAC4, HMGA2, HMGCS1, HMOX1, HYAL2, ICE1, IL12RB1, ITGA8, ITGAV, JOSD1, KAT2A, KIF22, LRRK2, MAGOHB, MAP3K10, MAPK8, MAPK8IP1, MAPT, MED13, MKNK1, MMD, MMP13, MMP7, MYOCD, NKX6-2, NOS1, NPTN, NR1H2, NR4A3, NUFIP1, NUP93, P2RX7, PBX1, PCARE, PCDHB4, PDE9A, PICK1, PKD2L1, PLAU, PLEK2, POLG, POU2F3, PPP3CA, PRKAR1A, PRKRIP1, PSMC5, PTGS2, PTK2B, PTPN1, PTPN9, PTPRJ, PYGO2, RAB31, RP1, RPL13A, RPS16, RRP8, S1PR1, SCAP, SHANK1, SIRT1, SKIL, SLC46A1, SMAD3, SNRPD3, SNX5, SORBS3, SPACA4, SPAG5, SPG11, SPI1, SRSF9, STAC, STAT5B, SYT4, TBX2, TMED2, TOB1, TP73, TRIM16, TRIM59, TTK, TTL, TUBA3D, VLDLR, VPS4A, ZFPM1, ZPR1

Column: NIHMS1554664-supplement-Sup_DataSet_4.xlsx-GO_ADHD_AB-Unnamed_38
Genes (136): ACVR2A, ADORA1, AKAP8, AKT2, ANK2, ATG5, AURKA, AXIN2, C1QTNF6, CAMSAP3, CAPN3, CASQ2, CCDC66, CHD7, CHRNB1, CLDN15, COL4A4, CRHR1, CRK, CTDP1, CTDSP2, CTNNB1, DCTN6, DDN, DDX1, DDX18, DLX1, ENPP1, EPHA5, ERBIN, EREG, ESS2, FAP, FCHO2, FER, FGF8, GPHN, GPS2, HDAC2, HDAC5, HES5, HMGCR, IFNG, ILF3, INHBA, INPP5K, IQCE, ITGB7, ITPR1, KATNA1, KCNC2, KDM2B, KIF13A, KIFAP3, KMT2D, LAMP3, LAMTOR3, LARGE1, LEF1, LGALS1, LGMN, LHCGR, LHX8, LPIN3, LRP4, LRRK2, LSM10, MACROH2A1, MAG, MAPK3, MAPK6, MAPT, MBIP, MEF2A, MYH3, MYO1E, MYO3B, NCOA1, NGB, NMT1, NUMA1, OXCT1, P2RX2, PDGFB, PEX2, PICALM, PKN1, PLEK, PMAIP1, POU6F2, PPARD, PPFIA3, PRDX3, PTPN2, RAB10, RABL2B, RHOA, RIF1, ROPN1B, RORB, RPH3A, RPL11, RPS6KB1, SDC4, SELENON, SELENOS, SERP1, SETD3, SIDT2, SLC25A25, SLC9A1, SLC9A9, SMARCA5, SMTNL1, SSH1, STRN3, STXBP2, SUFU, SYT17, TAB1, TAMM41, TBC1D13, TBC1D17, TBC1D20, THBS1, TMEM230, TOB1, TP53, TP53BP1, TUBA1B, TULP3, USP4, VAMP5, VPS18, WFS1, WNT8B

Column: NIHMS1554664-supplement-Sup_DataSet_4.xlsx-GO_ADHD_AB-Unnamed_39
Genes (132): ABLIM3, ADORA1, AKAP6, AKIRIN2, ALG2, APC, APOBEC3A, APOBEC3H, ARHGEF26, ARRB1, ATP2B4, AVPR1A, BBC3, BCL2L2-PABPN1, BFSP1, CALCRL, CAPN3, CAPZB, CBLC, CBY1, CCR7, CDC42, CDH23, CDK6, CHI3L1, CLCN3, CLDND1, CPSF6, CTNNB1, DHX30, DLL1, DNAJB1, DOCK8, EGFR, ENPP3, EPHA1, ESR1, ESRP2, FGF1, FIG4, FOXO1, GAA, GPAM, GPAT3, GRHL2, GSTO1, GTF2H1, HACE1, HAL, HBEGF, HDAC4, HEG1, HIF1A, HOXA9, HYAL3, IGSF9, IMPDH2, ITGA11, ITPR2, KANK2, KAT2B, KCNC2, KCNIP1, KIF16B, KIF23, KIF2A, KIF9, KLC3, KLHL14, LDB1, LEO1, LGALS13, MAPK15, MCM2, MDFI, MEF2C, MSTN, MYF5, MYH9, NOP10, NOS1, NOTCH1, NRXN1, PARP1, PAX2, PCID2, PLXNA2, POLR2C, PP2D1, PSMC6, PTGDR, PTGIR, PTK2, PTK2B, PTPRB, PUM3, PWWP3A, PXN, QRICH1, RAB11A, RFX3, RPL32, RYR2, SAMSN1, SETD5, SF3B1, SFTPD, SLC25A4, SLC8A1, SMAD3, SMAD4, SNW1, SPAG5, STON1-GTF2A1L, STX10, STXBP6, SUFU, SULF1, SUPT6H, SYDE1, TARBP2, TERF1, TFIP11, TIGAR, TIMM17A, TMEM64, TNS1, TOPORS, TUBD1, TWIST1, UNC5CL, UQCRQ

Column: NIHMS1554664-supplement-Sup_DataSet_4.xlsx-GO_ADHD_AB-Unnamed_40
Genes (126): ABL1, ACP4, ACVR1B, ACVR1C, ADGRG6, AKR1B1, ARHGAP21, AURKC, BBS1, BECN1, BMPR1B, BMPR2, CAMSAP3, CAV3, CBLB, CCR7, CD300LF, CDK12, CENPA, CEP95, CHD4, CHMP5, CHST5, CMTM6, COL4A2, CRISPLD2, CRTAM, CRYBA1, CST7, CTDSPL2, CTTN, DAG1, DENR, DUSP8, DYNLL1, EDN1, EGFR, EIF2AK4, EPHA1, ERBIN, ESRP2, FERMT3, FGFR1, FIG4, GEMIN5, GIP, GJA1, GLI2, GUCA1C, HADHA, HEY2, HNRNPC, HOXA10, IFT140, IFT20, IL31RA, JPH2, KCNAB1, KCNIP2, KCNJ11, KCNK17, KCTD16, KIF20B, LBH, LGMN, LRP2, LUM, MAGI2, MAP2, MAP2K1, MECOM, MNT, MSL2, MUL1, MYL2, MYLK, NECAB2, NEK11, NFYB, NINJ1, NKX6-2, NOG, NRG1, NSD2, NUCB1, PIAS4, PIK3R2, POLE3, PPM1A, PRDM16, PRKCE, PSMA3, PTPRZ1, RAB21, RABGEF1, RAC1, RAP1A, RBBP4, RC3H1, RIGI, RPF1, RPL18A, RPS3A, SCAP, SCN2A, SCNN1G, SENP1, SH3RF2, SIK1, SIRAL1, SIRT2, SNAI1, SNAP23, SNU13, SNW1, SRSF9, TBC1D17, TBXAS1, TCAP, TCF3, TGFB2, TIPARP, TRAF3, TUBGCP3, UNCX, XBP1

Column: NIHMS1554664-supplement-Sup_DataSet_4.xlsx-GO_ADHD_AB-Unnamed_41
Genes (127): ABCB10, ABL1, ACOX3, ACVR1, ADAP1, ALDOB, ANK3, ANKRD17, ANKRD27, APPL2, ARRB2, ATP2A2, BMP5, BRCA2, C3, CAB39, CAV3, CBX5, CCL7, CD36, CDC42, CPLANE1, CRIM1, CUBN, DAP, DDN, DDX42, DIMT1, DNM2, DUSP1, FABP7, FER, FERMT1, FOXA2, FOXF1, FURIN, GABBR2, GLI3, GNA15, GPER1, H3-3A, HIF1A, IFT25, IL6R, ILF3, INSIG2, KCNB2, KCNK2, KNDC1, LAMP3, LIPT2, LRP4, MAP2K4, MAPK14, MED21, MFN2, MORN2, MRPL44, MTIF2, MTMR2, MYH7B, MYH9, MYO3A, NACC2, NCK1, NECTIN1, NKX2-5, NOX3, NUCKS1, ODAD1, ORC2, OXT, P2RY6, PARP1, PHB2, PHGDH, PIK3R1, PIKFYVE, PLEKHJ1, POPDC1, POSTN, POU4F1, PPP1CC, PROX1, PSEN1, PSMC1, PTCH1, PTK2B, QKI, RAB34, RGS9, RNF31, RNF8, ROBO1, RPL7L1, RTN4, S100A12, SCNN1B, SEC61B, SETD5, SFRP1, SGPL1, SHISA7, SHPK, SLC28A1, SMAD4, SMAD6, SNX10, SPAG6, SPPL3, SYN3, SYNM, SYS1, TCF3, TCF7, TF, TNPO2, TRAF2, TRIB2, TRPC3, TSPO, TULP3, WIPF2, WNT11, YEATS4, ZMAT5, ZNHIT6

Column: NIHMS1554664-supplement-Sup_DataSet_4.xlsx-GO_ADHD_AB-Unnamed_42
Genes (121): ACHE, ACTG1, ACTN1, ACTR8, ACVRL1, ADCY5, AGRN, AKAP6, AKT2, ANKRD1, AP1S1, APTX, ATP6V1G1, BAX, BBIP1, BBS4, BCL3, CAMKMT, CAV3, CCL1, CD244, CD36, CD40, CHMP4B, CIB1, CLASP1, CNTNAP2, COMT, CTSH, DCLK2, DLG1, DNAH11, DNTT, DOK1, DOK2, DYNC1I2, EIF3H, EMILIN1, ESRP1, FAT1, FGF21, FSHR, GABBR2, GALR2, GATA2, GLI1, GNAS, GPAM, HAND1, HMGA2, HOXA9, HSP90AB1, ITGA10, KCNC2, KIF22, LPAR2, LXN, MACROH2A2, MAPK8, MAPKAP1, MEF2C, MERTK, MOGAT2, MTMR2, NEUROD1, NFKBIA, NMNAT2, NOG, NPR1, NR0B2, NRG1, NRP1, NSL1, PCDHB2, PCLO, PDGFB, PHF5A, PIKFYVE, PINK1, PKP1, PLEKHA1, PPP1R15A, PRKACA, PRPF3, PTK2B, PTK7, PTPRC, PTPRT, PURB, RACK1, RCAN1, RHEB, RNF168, SEMA4D, SERPINA5, SIX4, SLC30A3, SLC35B2, SLF1, SMAD7, SMARCC2, SPATA13, SPRY2, SRF, STX6, SYK, TCEA2, TMCO6, TMED2, TNFRSF19, TNFRSF1A, TNNI3K, TNPO1, TRIM28, TRPM2, TUBA4A, UNC119, WASL, WDR33, WFIKKN1, YWHAH

Column: NIHMS1554664-supplement-Sup_DataSet_4.xlsx-GO_ADHD_AB-Unnamed_43
Genes (121): ANGPT4, ANKRD1, AP3D1, APBB1, BAHD1, BDKRB1, CALM2, CATSPER4, CAV1, CD300A, CDH9, CECR2, CENPF, CHD1, CHRNA1, CLIP2, CNTNAP1, CTSK, CYP11B2, DAG1, DERL1, DNM1L, DNM2, DPH7, ECT2, EDN1, EGR1, EIF2B4, EMILIN1, EPHB2, EPS15, FABP6, FASLG, FGFR4, FLAD1, FZD7, FZD9, GADD45G, GNA13, H2AZ1, HAND1, HES2, HIP1, HPCA, HSP90AB1, ID2, IL1B, ISL2, ITGA6, ITGB5, ITM2B, KAT2B, KCND2, KCNE3, KIF3C, LRP2, MAP2, MAPK7, MAPT, MEIS2, METTL2A, MLLT3, MMP13, MPP2, MT3, MTMR2, MTNR1B, MTOR, MYO9B, NACA, NBR1, NFATC2, OGFOD1, ONECUT1, OTP, PCSK6, PDGFD, PLA2G6, PLOD3, POLR2I, PPP1CC, PRKAA1, PSME2, PTBP2, RAB3A, RAC1, RARB, RFX4, RGR, RHOA, RNF125, RNF207, RPL19, RPS3, RPS6KA1, SENP1, SETD1A, SETD2, SHC3, SHFL, SLC37A1, SLIT2, SMARCE1, SMC3, SNW1, SREBF1, STAC3, STUB1, STYX, TARBP2, TBC1D13, TBC1D19, TMEM59, TRIOBP, TRPC6, TSG101, VEGFA, WASHC2A, WFS1, ZFYVE28, ZW10

Column: NIHMS1554664-supplement-Sup_DataSet_4.xlsx-GO_ADHD_AB-Unnamed_44
Genes (119): AANAT, ACVRL1, ADAR, ADORA1, AFF1, AGBL5, ANKRD53, ANXA1, AQP6, ARHGAP21, ARL6, ATM, ATP2A1, BMP2, BRAF, CECR2, CENPA, CHP2, CHRNA1, CHST12, CLOCK, CLTC, CPB2, DDR2, DDX17, DLGAP2, DLL1, DNAJC27, DNMT3B, EGF, ELAPOR1, EMILIN1, ERBB4, ESR1, FAT1, FBXO7, FGFR1, GABRR2, GBF1, GNPAT, GRIK5, HMGA2, HOXA5, IGF1R, IHH, INPP5K, ITGA9, ITGB5, KCNA2, KCNJ11, KDM5A, KHSRP, KIF22, KIF9, KPNB1, LPL, LZTS3, MAP3K10, MAPK1, MAPK3, MT3, MYO1C, MYOM1, NCOR1, NELFA, NFYB, NMT2, NOS1, NPAS4, NPHP3, NSF, NTSR1, OSTN, P2RX7, PAM, PCDHB5, PDGFRB, PINK1, PNN, POLR3K, PRKD2, PSMA7, PTEN, PTK2B, PTN, PTPN14, RAB38, RFX3, RGCC, RHOH, RNF169, ROCK1, RPL5, RPS13, RPS3, RRP1B, SFRP1, SGK1, SHISA6, SIX4, SLC75A1, SLC9A3, STAG1, STK31, STX3, STYXL2, SUMO1, TBC1D30, TBX3, TIPIN, TOB1, TRPC6, TUBGCP6, UBQLN1, UPB1, UTS2R, VTN, WIPI1, YWHAE

Column: NIHMS1554664-supplement-Sup_DataSet_4.xlsx-GO_ADHD_AB-Unnamed_45
Genes (116): ACTR5, ADD2, AGO2, ANGPT2, AP2A1, AVP, BET1, BLK, CD247, CDK4, CEACAM6, CHST4, CLTC, COL2A1, CTNND1, DAB2, DMC1, DNM2, DNMT3A, DYNLL1, EFNA5, EGFR, ERN2, FGF21, GATA2, GATA6, GCAT, GDF11, GGA1, GIT1, GNAQ, GOLPH3, GPI, GPR84, H3-4, HDAC4, HES1, HIF1A, HMGA2, HSD17B12, ILF2, INO80B, IQGAP1, IRAK3, ITGA8, JUND, KCNE2, KCNH3, KCNMB2, KIF14, KIF20A, KIF3C, KRT17, LAMTOR2, LAMTOR5, LGALS9, MAD2L2, MAPKAPK5, MB, MORF4L1, MST1R, MYEF2, MYLK3, NCOA1, NMNAT3, NMUR1, NRCAM, NUP37, NUP98, PCDHB6, PENK, PGAM5, PHOX2B, PIK3CA, PKP4, PLAAT3, POPDC1, POR, PRDM16, PRDX3, PRPF6, PRRT2, PSEN1, PSMC3, PTK2B, PTPN2, RAB10, RADIL, RBX1, RDX, RELN, RFT1, RORB, RPL30, SFRP4, SH2D6, SLC1A2, SLC8A1, SLC9A1, SMARCB1, SNAI1, SNRNP70, SRSF7, TAF7, TCF3, TGFB2, TLX3, TRIM35, TRIP10, TRMT6, TSG101, TTC7A, TULP1, TXNDC8, WNT2, WNT5A

Column: NIHMS1554664-supplement-Sup_DataSet_4.xlsx-GO_ADHD_AB-Unnamed_46
Genes (118): ABL1, ACTL6B, ADA2, ANGPT1, ANP32B, APLP2, APOE, ARHGEF18, ARL6, ARRB1, ATP1B1, ATXN2, BMPR2, BRK1, CALM3, CAMTA1, CAV2, CD40, CD59, CDH13, CDS1, CFAP61, CHD5, COLQ, COMT, CRNKL1, CYP4F2, DDN, DLG1, DMPK, DMTN, DNAJC5, DNM1, DRD2, EIF2B2, ELAPOR1, EPB41L4A, ESPL1, EYA4, FBXO45, FCER2, FOXP1, GALNT1, GCN1, GNG2, GNRH1, GSX2, HDGF, HELLS, HES1, HIRA, HOOK2, HOXA5, HSPD1, ID3, IFT57, IGF1R, IL13, IL1B, ITGA1, KCNA10, LDLRAD4, LUM, MAPRE3, MEF2A, MEF2C, MTHFD1, MYH9, NCK1, NOX4, NUP107, OPRD1, OXT, PACSIN2, PCDHB7, PIK3CA, PLA2R1, PLCG1, PLPP4, PRKAA1, PRKD2, PRPF19, PTPN11, RCSD1, RHOT1, RHOT2, RNASEL, RNF111, ROR2, RSAD2, RUNDC3A, SCFD1, SCNN1A, SCTR, SERPINH1, SETX, SHH, SLC35A1, SMAD4, SMAP1, SMARCC1, SNRPB, SNX4, SPAG5, STK39, TAOK3, TBL1XR1, TET3, TGFB2, TMEM9, TRIB2, TRIM8, TRPC7, TULP3, TWIST2, UGP2, USP14, WNT11

Column: NIHMS1554664-supplement-Sup_DataSet_4.xlsx-GO_ADHD_AB-Unnamed_47
Genes (115): ACVR1, ACVR2A, ADAMTS1, ADCY10, ADIPOQ, ADORA2B, AFG3L2, AGO3, AIMP2, ALOX5AP, AMIGO1, APP, ARPC1B, ARPC2, ATN1, BCAS3, BLM, CCN1, CD59, CDC42EP1, CEBPG, CLU, COL6A1, CPNE3, CREB3L1, CYLD, CYP4F12, DHX35, DNAH1, DRD3, DRD4, DYRK1B, ECHDC1, ECT2, ERBB4, EREG, ETV5, FGF14, FGFR1, FHL2, GATA3, GBX1, GLRA3, GNB1, H1-8, HDAC1, HMGXB4, HNRNPC, INSIG2, IPO13, JUN, KANSL1, KCNA2, KIF16B, LMCD1, LRP2, MAS1, MAST2, MCRS1, MDFIC, MDM2, MET, MTA2, MTDH, MTOR, NCKIPSD, NELFA, NFATC4, NFKB2, NR2E1, NTRK3, NTSR1, OSBPL9, PAK1, PALM, PCDHB15, PCSK5, PDCD5, PDPR, PEX26, PKIG, PNPLA2, POLR1C, POPDC1, PRNP, PRRX1, PSMC6, PTPN23, RBP4, RHO, RPL8, S100A1, SCN2A, SH3GL2, SH3GLB1, SLC23A2, SLC29A4, SMAD7, SMARCE1, SOX1, SOX6, SPINK13, SRPK2, SSR3, STX1A, SYDE1, TBC1D19, TDRD1, TFAP2A, TIAM1, TMED2, TNFSF4, TOM1, TRIB3, WLS

Column: NIHMS1554664-supplement-Sup_DataSet_4.xlsx-GO_ADHD_AB-Unnamed_48
Genes (112): AARS1, ACTN2, ACTR1B, ADD1, AHCTF1, AKT1, ANKRD6, APOD, ARID1A, ATP1B3, BMP2, BRK1, CACNA1A, CAPN10, CAV2, CBX7, CDH6, CEMIP, CNTN2, COL6A2, CXCR4, CYP4A11, DAG1, DAZL, DKK1, DLX1, DYRK2, EDN1, EIF2B1, EPHA10, FGF8, FOXF2, GIGYF2, GLE1, GLI2, GMPPB, GSK3A, HSPB1, IFT25, IFT52, ITGB1, KCNB2, KCNMB1, KCNMB4, KCTD12, KDM2B, KIF3C, LRRC38, MAPK1, MELTF, METAP1, MFSD2A, MINK1, MLC1, MT3, MYO15A, NELFB, NME8, NPRL2, NRG1, NRP1, NUMA1, NUP43, PAXIP1, PIK3C3, PIK3CD, PLOD3, PRKACA, PROX1, PRPH2, PSMC1, PTPN11, RAB29, RAC2, RAN, RAPGEF2, RBPJ, RCAN2, RCC1, RNASEL, RO60, RPS15, SBDS, SDC1, SEZ6L, SHANK3, SIDT2, SIRT1, SKAP1, SKI, SLC9A1, SMAD7, SMARCA5, SNPH, SNRNP70, SNX17, SOX9, SP1, SPARC, SPINK8, SYPL2, TIMP4, TOPORS, TOR1AIP1, TRAF4, TUBGCP2, USP10, VAMP8, WWC1, XYLB, YKT6, ZNF385A

Column: NIHMS1554664-supplement-Sup_DataSet_4.xlsx-GO_ADHD_AB-Unnamed_49
Genes (110): ACP5, ACTB, ADAM15, ALKBH1, AP5S1, ARL6, AXIN1, CARF, CASS4, CAV1, CAV3, CCP110, CDC14A, CENPL, CER1, CGNL1, CHD8, CHUK, CRAT, DNAH6, DNM1L, DRD1, EGR2, ELMOD1, EPS15L1, EYA3, FCN3, FGF20, FLCN, FOXH1, GABRB1, GFAP, GNGT2, GRK7, GRM8, H3C13, HTR3B, ID2, IFT172, JADE1, JAZF1, KCNA10, KCND2, KIF16B, KMT2B, LIPF, LMNB1, LRP6, LRRC52, MAP2K7, MAP3K7, MAPRE3, MBNL1, MEOX2, MICALL1, MICALL2, MPC2, MTPN, MYH7, NCK1, NR1D1, NR2E1, NUP43, OSR1, PATE4, PCBP2, PCDH12, PDGFB, PFKL, PHF14, PICK1, PIK3C2G, PKD2, POLE, PRKAA1, PTCH2, PTF1A, PTGS2, PTPN1, RAB32, RAB3GAP1, RALB, RAP1A, RASGRP1, RDX, RGS2, RIGI, RNF43, ROR1, RPL26, SATB2, SCN1B, SETD1A, SF3A2, SHOC2, SI, SIRT4, SLC50A1, SMARCD3, SPARCL1, STK4, STYXL1, SUPT5H, TBC1D10C, TBC1D13, TNRC6A, TRPC1, TTBK2, VTI1B, WAC

Column: NIHMS1554664-supplement-Sup_DataSet_4.xlsx-GO_ADHD_AB-Unnamed_50
Genes (107): ADGRG6, AGR2, AKIP1, APPL1, BAZ2A, BBS7, BMP7, BRMS1L, C10orf71, C1QL2, CABP4, CALM2, CALM3, CAV1, CAV2, CAV3, CCAR2, CCL2, CCNT1, CHMP2A, CHRD, CLDN16, CNGB1, CRB2, CTSS, CYP26A1, DCT, DDX5, DHX35, DSPP, EDAR, ELOA2, ENO1, ENY2, EXOC1, GABRR1, GATA2, GDF9, GNAT1, GRK7, GSTM2, HELLS, HIP1, HNRNPU, HSP90AB1, IFT46, IGF2R, KIF21B, KIF9, L3MBTL1, LGMN, LHCGR, LRIG2, MAPT, METTL21A, MS4A2, MXI1, MYRF, NOP53, NPPA, NRXN1, NUSAP1, OGG1, PALB2, PEBP1, PIAS2, POLR2L, POR, PPAN, PROX1, PUS7, RAB14, RANBP3L, RGS2, RGS4, RIN3, ROBO2, RPL22, RPL29, RPL6, RTN4RL2, SHC1, SHC2, SLC33A1, SMARCD3, SNX25, STUB1, SUN2, SYT17, TARBP2, TBC1D12, TBC1D30, TEKT2, TEX14, TEX261, TGFBR1, TP73, TRMT2A, TRPC3, TRPM2, TUBG1, UPK3A, WDPCP, WDR47, WNT2, XCL1, YJU2

Column: NIHMS1554664-supplement-Sup_DataSet_4.xlsx-GO_ADHD_AB-Unnamed_51
Genes (103): AAR2, ABI3BP, ACVR1, ANK2, ANKLE1, APOE, ATP2B1, BABAM1, BIRC5, BLOC1S6, BLZF1, C1QL4, CACTIN, CAPN10, CCK, CCNT2, CD81, CENPL, CIRBP, CITED2, COL1A1, COL8A1, CRK, CRY2, CSGALNACT1, CTSZ, CXCL12, CXCR5, DAB2IP, DAZL, DNM2, EFNA4, EGFR, EPB41L5, EZH2, FRAS1, GAL3ST1, GALNT13, GATA2, GATA3, GLI3, GNAT1, GOSR2, GPR62, GRIN2A, GSX2, H3-5, HES1, HES5, INSIG1, ITGB1, KCNK2, KCNMB1, KIF16B, KIF17, KIF18A, KIF20B, MAB21L1, MBTPS1, MTTP, MYO3A, NFATC2, NOS3, NOTCH1, NRP2, OSBP, PACSIN2, PAK4, PHLDB2, POU4F3, PRKCE, PROX1, PTPN12, RAB5A, RARB, RPL22L1, RPLP0, RRH, SFPQ, SFRP5, SH2B2, SIPA1L2, SIX4, SKI, SLC26A4, SMAP1, SMARCA2, SMARCB1, SMCHD1, SUPT4H1, SUPV3L1, TACR2, TCTN3, TGFBI, TGFBR1, TM9SF4, TMED2, UBE2W, UPB1, VILL, WNK2, YIPF2, ZW10

Column: NIHMS1554664-supplement-Sup_DataSet_4.xlsx-GO_ADHD_AB-Unnamed_52
Genes (103): ACTR5, AGMO, AGO1, APOA1, ARL1, AURKA, BIRC5, BMP7, C1QTNF2, CACNB2, CALCA, CASQ2, CBL, CBX3, CIB1, COL1A2, CTBP1, CYBRD1, DCAF1, DDR2, DDX39A, DHX30, DKK1, EBNA1BP2, ECT2, EIF2B4, ENG, ERCC6, FES, FETUB, FSHB, GABRA2, GOSR1, HDAC5, HOXC10, HSP90AA1, IFT74, IFT81, IL23A, KCNA6, KCTD16, KIF14, KLHL22, KLK8, LAMB1, LATS1, LEF1, LHX3, LIN7B, LYPLA1, MIB1, MPC2, MRNIP, MT3, NFATC4, NKD2, NOC2L, NOTCH1, OPRD1, PAK1, PDE6G, PDS5B, PELO, PIAS2, PIAS4, PIK3R1, POLR2A, PRODH, PRPF31, PTK2, PTK2B, PXN, RACGAP1, RGS9, RPL9, RRAS2, SEPTIN7, SGPL1, SHANK3, SHTN1, SLC26A3, SLC29A2, SNRPD3, SNX6, SOD1, SQSTM1, SRCAP, SRI, STARD3, STK39, STRBP, SYNDIG1, SYNGR1, TBX2, TFPT, TLN1, TLR4, TMIGD3, TMOD3, TNIP1, TPH2, VAX2, VWA8

Column: NIHMS1554664-supplement-Sup_DataSet_4.xlsx-GO_ADHD_AB-Unnamed_53
Genes (102): ABCC6, BMPR1A, CALCA, CAMK2D, CEBPA, CENPF, CENPK, CENPT, CHMP2B, CHP1, CIRBP, CLTA, COL2A1, CSE1L, CTSS, DERL3, DGKQ, DLG1, DNAH7, DNM1L, DUS2, EGF, ERAL1, FAT1, FGF6, FZD1, GCAT, GDPGP1, GK2, GLG1, GRID2, GRK1, HDAC2, HTR3B, ID2, IQGAP1, JAG1, KAT2A, KATNAL1, KCNA6, KCNC2, KCTD8, KDM2B, KISS1, LIMS1, LIPG, MAP3K20, MCRS1, MRGPRX2, MYO15A, MYO9B, MYOG, NDRG4, NLRP6, NPRL2, OAS3, OXA1L, PBLD, PCDH17, PDC, PEX16, PICK1, POPDC1, PRKAA1, PRKACA, PTPRC, RAB34, RAN, RARA, RASA1, RBBP4, RGSL1, RHBDF2, RIGI, RIPK1, RPL27A, RWDD3, S100A1, SALL3, SERPINH1, SLC17A7, SLC6A4, SMAD3, SMARCD3, SNAP23, SOX1, SOX4, SSTR5, STOM, STXBP5L, SUGP1, TGFBR1, TP73, TRAT1, TTC21B, TUBB2A, VAV3, VPS4A, VRK1, WLS, ZMYND8, ZNF385A

Column: NIHMS1554664-supplement-Sup_DataSet_4.xlsx-GO_ADHD_AB-Unnamed_54
Genes (101): ACHE, ACTN2, ADNP, AKAP6, ARHGAP32, ARL8B, ATP5F1B, ATXN1, AURKA, BMP4, BUD31, CATSPER3, CCDC91, CCL2, CD300LF, CDK8, CNGA1, CNR2, COLEC12, CTNNB1, DLX2, DYNC2I2, EEA1, EEF2, ELMOD3, EPHA1, EPHA5, ERLIN1, ESRP2, FGF1, FRS2, FSHR, GFI1, GNA13, HAS2, HDAC5, HJURP, HMGN2, HPCA, HRH1, HTR3A, IFNG, IL12RB2, KAT6A, KEAP1, KLHL21, LDB3, LIPA, MCU, MIOX, MKNK2, MTMR4, MYH7, MYLK4, MYO15A, NBN, NCKAP1L, NLRC4, NOTCH1, NRP1, OLIG1, P2RY2, PCDHB8, PCOLCE2, PDE2A, PRKAA1, PRMT7, RAB10, RB1, RIGI, RPE65, RPL26, RUNX2, SALL1, SDCBP, SKI, SLC1A6, SLC22A4, SLC3A2, SMAD4, SMAD7, SNAI1, SNCA, SPRY2, STAG1, SUN2, TBC1D9, TBX5, TENT5C, TF, TFRC, TIMP3, TM7SF2, TRIP11, TRMU, TRPM2, TUBB2B, TWIST1, UBXN1, VEGFA, WASF3

Column: NIHMS1554664-supplement-Sup_DataSet_4.xlsx-GO_ADHD_AB-Unnamed_55
Genes (100): ATP7B, BAZ2B, BMP4, BRD4, C1QC, CACNG2, CALM1, CASC3, CD27, CDKN2A, CGA, CHMP4B, CHRAC1, CHRD, COL3A1, CRYZ, DHX36, DNAL1, DNAL4, DOCK10, DSTYK, EDN1, EPHA4, ERLIN2, EZR, FABP9, FGF8, FGG, FNTA, GAPDH, GRK4, GSK3B, HAS2, HMGA2, HMOX1, HSP90AB1, ITGA2, ITGB1, ITPKB, KCNK13, KDM4B, KHDC4, LAMTOR5, LRRK2, MAP2K6, MAP9, MAPK1, MAPRE3, MCAT, MCM4, MGRN1, MISP, MSX1, MTOR, MYB, NAP1L4, NUP153, NUP93, OBSL1, OXT, PAX8, PCDHB10, PLSCR1, POLR3C, POU3F2, PRDM16, PREX1, PRKAR1A, PRMT5, PSMD3, PTGIS, RAB3A, RBL1, RBM28, RBM4, RFFL, RGS2, RPL21, SALL2, SAMD8, SASH1, SBF2, SEC24A, SLC24A1, SLC35A4, SMURF2, STAM, SYBU, SYT10, SYVN1, TBX15, TDRD3, TPX2, TSC2, TTBK1, TUBGCP4, UTRN, WNT5A, XRN2, ZDHHC17

Column: NIHMS1554664-supplement-Sup_DataSet_4.xlsx-GO_ADHD_AB-Unnamed_56
Genes (99): ABCA4, ABRAXAS1, ACTR2, ADAM30, ALOX12B, APOBEC3H, APP, ARHGAP40, ARHGEF4, ARHGEF7, ASF1B, AXIN2, BMP4, CALM2, CATSPER3, CDHR5, CHMP4C, CHRNA3, CNR2, CORO1A, CRYGD, CSNK1G2, CYLD, DAB2, DAB2IP, DEK, DLL3, DPYSL2, ERC2, ERCC2, FCN2, FGA, FGF12, FGFRL1, FOXA2, FOXF1, GABRA2, GIGYF2, GLUD1, GPX1, GRIK5, HDAC1, IFIT5, IRS1, JAG2, KAT2A, KDM2B, KIF18A, KIF9, KNSTRN, LSM5, MAPK1, MED1, MEF2C, MINK1, MSX1, MYH3, NCOA1, NKX2-2, NR2E1, NR5A1, OPTN, OSR1, PARD3, PCDHB14, PEX19, POLDIP3, PRKRA, PSD4, PTGES3, PTPRJ, RAB7A, RELL2, RPL4, RPL5, SASH1, SATB2, SCAP, SCN2A, SEH1L, SIPA1L2, SNX25, SRPK2, STAT5B, STEAP2, STIM1, STIMATE, STX2, SYNDIG1, TGFB2, TM7SF2, TRIM37, TSPO, TTLL1, VCPKMT, WAC, WFS1, YRDC, YWHAB

Column: NIHMS1554664-supplement-Sup_DataSet_4.xlsx-GO_ADHD_AB-Unnamed_57
Genes (97): ABCA1, APOC2, ARG2, ATF4, ATXN7L3, BMPER, C1QTNF7, CACNB3, CAV1, CBLN1, CNOT12, CSNK2A1, CTSB, DDX49, DHH, DNAI1, DNMT3A, DRD2, DTL, DYNLL1, EIF2B2, EIF3D, ENTR1, FGB, FRMD6, FZD4, GATAD2A, GLI1, GLIS2, GRID2, GRM7, HDAC1, HOOK2, HSP90AB1, HYAL1, IFT20, IFT74, IRAK2, ITGA1, KLF1, LDLRAD4, LRP2, MAPK3, MAPRE3, MIS18BP1, MYO3A, MYT1L, NEFH, OPTN, P2RX3, PCDHB12, PIN1, PIWIL1, PLCE1, POU4F3, PPARGC1A, PPP3R1, PRIM1, PRKAR1A, PTH, PYHIN1, RAB38, RBCK1, RC3H1, RGS4, RHEB, RPL15, RPL23, S100A13, SALL1, SCN3A, SLC25A42, SLC35B2, SLC46A1, SMO, SMOC2, SMURF2, SNW1, SNX3, SPAG16, SPRY2, TBC1D30, TGFBI, TLR2, TMEM165, TNFRSF11A, TRIOBP, TRIP10, TUBB4B, TXN2, UBP1, UPK3A, UTRN, VEGFC, WDPCP, YWHAG, ZW10

Column: NIHMS1554664-supplement-Sup_DataSet_4.xlsx-GO_ADHD_AB-Unnamed_58
Genes (95): ABL1, ACSL3, ADRB2, APP, ARAP3, ARFGEF2, ATP4A, BGLAP, C2CD5, CCNH, CEACAM8, CLU, CNOT6L, COG4, COL6A3, CPNE3, CSRNP1, CTSH, DAB2, DAB2IP, DHX40, DTX3L, DYNC1LI1, DYRK2, E2F1, E2F7, EEF2K, EGF, EHD1, FOLR1, FUS, GGPS1, GNB1, GRM3, HES5, HTRA1, ID1, KCNA1, KIF16B, KLHL42, LARP1, LAT, MBTPS1, MEF2C, MKKS, MLC1, MYH9, MYO15A, MYO3A, NAB1, NCBP2, NDUFAF5, NHLH2, PACSIN2, PAPSS2, PCID2, PCSK5, PEX10, PODXL, PPIB, PRKCA, PSPC1, RAB29, RAB4A, RARA, RCOR2, RDH10, RPLP2, SCN3A, SELENOK, SERPIND1, SGO1, SIDT2, SLC25A17, SLC25A41, SMARCD3, SNX14, SOCS5, SOX9, SRF, STAU1, STX1A, TFPT, TIMELESS, TNRC6B, TPM1, TRPC1, USP5, UTRN, VAC14, WASHC2C, WFIKKN1, WFS1, YRDC, ZEB2

Column: NIHMS1554664-supplement-Sup_DataSet_4.xlsx-GO_ADHD_AB-Unnamed_59
Genes (92): ACTA1, AHCY, ATP13A1, AURKA, BBS2, BIRC5, BMP2, BMP6, BNIP1, C8A, CA2, CAMK2D, CBL, CCNT2, CD63, CECR2, CHMP4B, CLIP1, COL1A2, CTBP1, CXCR4, DDX5, DERL3, DHH, DLL1, DLX5, DMTN, DNAH8, DNAJA3, DVL1, DYRK1A, ECE1, EDN1, EFHC1, EYA1, FBN1, FBXW7, FGD2, FICD, FOS, GALNT3, GSTZ1, HECA, IFT27, ITGB5, ITPK1, LRAT, LRIF1, LSM14A, LYN, MYH9, NOTCH2, NRIP1, NRP1, PDE6H, PDGFRB, PEAK1, PFKM, PHIP, PINK1, PLA2R1, POR, PPP1R15A, PRKCD, PTAFR, PTPN2, RAB11A, RBPJ, RDX, RGS13, RGSL1, RPGRIP1, RPS26, SLC35C1, SMAD3, SMARCA4, SMARCB1, SMO, SNX3, SOD1, SOX6, STAT1, STX16, TAOK3, TARBP2, THRA, TOR1AIP2, UBASH3B, USP10, VAX1, VEGFA, ZFYVE19

Column: NIHMS1554664-supplement-Sup_DataSet_4.xlsx-GO_ADHD_AB-Unnamed_60
Genes (95): ACTR8, ADAM9, ADAR, ADCYAP1R1, AFG3L2, ALKBH1, ANK2, ANKRD13C, ARID5B, ATP13A2, ATP8B4, AURKA, AZIN1, CACNA1D, CDCA5, CENPV, CHMP3, CLASP2, CRKL, CRPPA, CST3, CTHRC1, DDX50, DENR, DEPDC7, DGKQ, DMPK, DMTN, EGR2, EYA1, FGF12, FLRT3, FZD4, GGA2, GJA8, GLIS2, GSK3B, HDAC1, HIF1A, HNRNPA2B1, IFT74, ILK, INO80, IQGAP1, KCNMB1, KIF25, KIF5B, KMT5C, LSS, LTV1, LUC7L3, MAPK1, METTL4, MFHAS1, MILR1, MMP24, MYBPC2, MYF5, MYH4, NTSR1, NUDC, OPN1SW, OXTR, PIN1, PLCE1, PPARGC1A, PRKCA, PROCR, PTK7, PTPN11, PTPRN2, RNF168, RPL23, SFRP1, SIN3A, SLC26A9, SLC35D3, SLC52A3, SLC6A4, SMAD1, SMO, SOX10, SOX6, SPARC, SRPK2, TBX3, TGFB2, TIA1, TIMP3, TMOD2, TPX2, XPO7, YTHDF2, ZNF521, ZNHIT1

Column: NIHMS1554664-supplement-Sup_DataSet_4.xlsx-GO_ADHD_AB-Unnamed_61
Genes (93): ABI2, ACTL7B, AMBRA1, ANAPC5, ANTXR1, ATG4C, ATXN1, BECN1, CACNA1D, CALHM1, CDC42EP1, CDCA8, CDH13, CDKN2C, CHCHD6, CHD3, DDX17, DLC1, DNTT, EFTUD2, EGFR, EIF2AK4, EIF5, EML2, ERBB2, FDPS, FERMT1, FGF1, FIZ1, FOXA1, GCNT2, GNAO1, GPR61, GPSM2, HAO1, HAUS4, HEY2, HIRA, JAG1, KAT6A, KDM5B, LDLRAP1, MBL2, MEPCE, MFNG, MMP24, MTSS2, MYL2, MYO3A, MYO9B, MYOD1, NEK1, NFIA, NRXN2, OLIG2, OPN4, P2RY6, PAK1, POLG2, PRKCE, PSKH1, RAB3A, RAD51C, RAMP3, RBPMS2, RCC2, RNMT, RPL10A, RUVBL1, SERPINA4, SFRP1, SLC16A1, SLC4A4, SLIT3, SMAD2, SNX4, SPIDR, SRF, STAR, STK3, TPX2, TRIM28, TRIM62, TRIP11, TTBK2, TXNL4B, USP14, USP4, VAMP4, VPS18, VPS35L, VPS36, WNT3A

Column: NIHMS1554664-supplement-Sup_DataSet_4.xlsx-GO_ADHD_AB-Unnamed_62
Genes (91): ADA, ADD3, AHCY, AMH, ANKLE1, AP1B1, APC, ARHGAP22, ARHGAP24, ARHGAP9, ARHGEF7, ATOX1, BBS2, BCL2L1, BIRC5, C1QL3, CALM3, CALR, CCN2, CLTA, CNR1, CSRP3, CTCF, DHX40, DYNLRB1, EHD4, EIF4E, ERLIN2, FGFRL1, FKBP1A, FOXA1, FOXJ1, FRG1, GAREM1, GATA3, GCG, GREM1, HRG, IFI16, IFT52, IL17F, KCNE2, LRP8, LRRC15, MAP2K5, MAPK14, MAVS, MCU, MDM2, MIS18BP1, MTOR, MYO1B, N4BP1, NDRG1, NRP1, NUP153, NUP210, PAPLN, PDZK1, PEMT, PINK1, PRKD2, PTGES, PTH1R, PTN, PTPRC, RAB3IP, REST, RNF41, RNF8, ROBO2, RPL3L, RPS3, SDR16C5, SLC1A2, SLC7A5, SOD1, SOX4, SPPL2A, SPRED1, STX12, SUN2, TCF20, TEKT2, TGIF1, TRIOBP, TSC1, UQCC1, VEGFA, WDR48, WNT7A

Column: NIHMS1554664-supplement-Sup_DataSet_4.xlsx-GO_ADHD_AB-Unnamed_63
Genes (89): ACOT8, AJUBA, AKT1, APBB1, C1GALT1, C1QTNF1, CACNA1D, CBX1, CCNK, CECR2, CHAC1, CHKA, CUL9, DDX5, DHX15, DPYSL2, DRD3, DSCC1, DUSP15, DUSP22, DYNC2I1, EGLN1, ELOF1, EML2, EP300, EPHB3, ERBB2, FAM13A, FGF23, FLT1, FZD1, GAS6, GRB7, GREM1, HDAC3, HIF1A, INA, INO80D, IRAG2, ITGB2, ITPKA, JUN, KCNE2, KIF3B, LCK, MAN2A1, MAP3K10, MAPKAPK5, MEGF8, MMP9, MTG2, MTHFD1, MYRF, NCKAP1L, NCOA1, NEFH, NPPA, OPTN, OR1A2, P2RX5, PARP2, PCSK7, PDE6B, PLEKHJ1, PRKCD, PXN, RAB3GAP1, RBM24, RPS29, SAAL1, SCARB2, SETD6, SLC28A3, SOST, SRRM1, TBC1D14, TJP1, TM7SF2, TRIM25, TSC2, TTN, VPS18, WASL, WNT4, WNT5A, YEATS4, YWHAH, ZC3H12A, ZP3

Column: NIHMS1554664-supplement-Sup_DataSet_4.xlsx-GO_ADHD_AB-Unnamed_64
Genes (90): ABHD17B, AGAP3, ANK3, ARHGEF18, ATF4, BAX, CAMKV, CDK15, CHD1L, CHRNB2, DAZAP2, DDX25, DMPK, DNAJA1, EEF1A2, FAM111A, FGD4, FOXP1, GATA4, GFI1, GGPS1, GIP, GLI3, GNAT2, GRB7, GSPT1, HERC1, HNRNPU, HOOK2, HSPA9, IFT38, ITGB1BP1, KCNE3, KCNMA1, KIF1C, KIF3A, KNL1, LOX, LPIN2, LRP1, MALL, MAPK1, MAPK3, MKKS, MMP9, MTSS2, MYH3, MYH9, NCOR2, NECTIN2, NKX3-1, NOS1, NR3C1, NUDC, PLK3, PODN, POPDC1, PREX1, PSAP, PSMD14, PURA, PXN, R3HDML, RAMP2, RASIP1, RBPJ, RPL36, RPL41, RUVBL2, SCARA3, SGK3, SHANK1, SKI, SLC25A44, SMAD3, SMARCD2, SNW1, SOX9, SP3, SUMO1, SYT10, TACSTD2, TAOK2, TRAF3, TXNL4A, VAMP8, VPS33A, YIPF2, YY1, ZNF639
